Source: Rummagene, which extracts columns of genes from supplementary tables. Genes are given as human symbols even where the study used another organism, and not in the table's order.

Genes (19): ALDH4A1 ALDH5A1 ALDH6A1 ALDH2 ALDH1A2 ALDH9A1 ALDH3B2 ALDH3A1 ALDH16A1 ALDH1A3 ALDH1B1 ALDH1L1 ALDH1A1 ALDH7A1 ALDH3A2 ALDH8A1 ALDH3B1 ALDH1L2 ALDH18A1
Column: v1.xml-Table_1-Gene

Paper: PMC3356695
